Gene lists read by software from the paper's tables and supplementary files (Rummagene). Names were converted to human gene symbols, whatever the organism studied; row order is not kept.

Genes (10): CSF1R, FGA, VWF, TPO, IL2RB, SEMA3A, CAPN9, TH, LARS2, BCL2
Column: mmc3.csv--genenames_1kb
Caption: and the file with all features recorded for each CODIS locus is available as **Data S2**  Data S2. This file contains data extracted from UCSC Genome Browser on genomic features near the CODIS loci, including data that were not extracted for the full set of STR loci

Genes (9): FGA, SEMA3A, LARS2, CSF1R, TPO, VWF, BCL2, IL2RB, CAPN9
Column: mmc3.csv--genenames_10kb

Paper: PMC10570123
